Source: Rummagene, which extracts columns of genes from supplementary tables. Genes are given as human symbols even where the study used another organism, and not in the table's order.

Genes (32): CCL1, CCL15, CCL2, CCL3, CCL5, CXCL11, CXCL14, CXCL9, IFNA1, IFNA4, IFNA7, IFNLR1, IL13, IL17A, IL17C, IL17D, IL17F, IL17RB, IL18R1, IL21R, IL22RA1, IL22RA2, IL3, IL34, IL36R, IL37, IL6R, ILF2, IRF6, IRF9, TRAF1, TRAF4
Column: 42003_2022_4368_MOESM3_ESM.xlsx-Tabelle1-cytokine
Caption: The regulation of inflammatory cytokine expression by high DKK**1**  Supplementary Data 1

Genes (10): CXCL1, CXCL8, DKK1, GAPDH, IL1B, LEF1, LRP5, LRP6, SOCS1, SOCS3
Column: 42003_2022_4368_MOESM1_ESM.pdf-2-gene
Caption: motif ligand 2 (CCL2, also referred to as MCP1) across multiple tumor types (Fig. **1a**)  Supplemental Material and Methods

Paper: PMC9765382
